Paper: PMC9745484 (part 21 of 24)
Source: Rummagene, which extracts columns of genes from supplementary tables. Genes are given as human symbols even where the study used another organism, and not in the table's order.

Column: JCSM-13-3106-s001.xlsx-Sheet1-cluster_14
Caption: and DLK1 and inhibitors of cell cycle (CDKN1C) implicating a satellite‐like cell population (Table **S2**)  Table S2. Enrichment of snSeq clusters  Click here for additional data file
Genes (1476): AARS1, AASS, ABCA1, ABCA10, ABCA5, ABCA9, ABCC1, ABCC5, ABCC9, ABCD3, ABCE1, ABI2, ABI3BP, ABLIM1, ABLIM3, ACTC1, ACTN1, ACTN2, ACTN4, ACTR3B, ACVR1, ACVR2A, ACYP2, ADAM17, ADAMTS12, ADAMTS17, ADAMTS20, ADAMTS6, ADAMTS9, ADAMTSL3, ADCY8, ADCY9, ADD3, ADGRA2, ADGRB3, ADGRV1, ADM, ADNP, ADNP2, AFAP1L2, AFF1, AFF2, AFF4, AGL, AHCYL2, AHDC1, AHNAK, AHNAK2, AK2, AK4, AK9, AKAP19, AKAP6, AKAP8L, AKT3, ALDH7A1, ALDOA, ALG8, ALK, AMPH, ANAPC7, ANK3, ANKRA2, ANKRD10, ANKRD12, ANKRD36, ANKRD36B, ANKRD37, ANKRD6, ANKS1A, ANKS6, ANO1, ANO5, ANO6, ANXA1, ANXA5, AP1B1, APAF1, APIP, APOE, ARAP3, ARFGEF3, ARHGAP10, ARHGAP19, ARHGAP26, ARHGAP35, ARHGEF1, ARHGEF18, ARHGEF2, ARID1A, ARL8B, ARLN, ARMCX4, ARNT2, ARPC2, ARPP21, ARSJ, ASAP3, ASB5, ASPSCR1, ASTN1, ATAD2, ATAD5, ATG2B, ATOSA, ATP10A, ATP11B, ATP13A3, ATP1B1, ATP2A2, ATP6V0A1, ATP6V1A, ATP6V1B2, ATP6V1C1, ATP6V1G1, ATP8A2, ATP8B2, ATXN3, ATXN7L1, AZIN2, B2M, B4GALNT4, BACH2, BAZ1A, BAZ2A, BBX, BCAR3, BCL2, BCL9, BDH2, BEX3, BHLHE40, BICD1, BIN1, BLOC1S2, BMP2, BNIP3, BNIP3L, BOC, BOD1L1, BORCS7, BPTF, BRCA1, BRINP1, BSG, BTAF1, BTBD19, BTG3, BZW1, BZW2, C11orf96, C14orf39, C1QTNF7, C1orf159, C3orf70, C5orf15, C9orf153, CA10, CA9, CACNA1B, CACNA1C, CACNA1S, CACNA2D3, CADM1, CALCOCO2, CALD1, CAMKK1, CAMTA1, CAND1, CAPN2, CAPRIN1, CAPZA1, CARD8, CARF, CASD1, CASQ2, CAST, CAV1, CAVIN1, CAVIN4, CBLL1, CCBE1, CCDC107, CCDC141, CCDC146, CCDC149, CCDC18, CCDC28A, CCDC47, CCDC59, CCDC83, CCDC92, CCDC93, CCN2, CCNB1IP1, CCNK, CCNL1, CCSER1, CCT4, CCT8, CD276, CD9, CD99L2, CDC37, CDC42BPA, CDC42SE2, CDH11, CDH13, CDH2, CDHR3, CDIN1, CDK19, CDK8, CDKL5, CDKN1C, CDS2, CEBPB, CEBPZ, CECR2, CELF2, CELF4, CENPF, CEP112, CEP250, CEP70, CEP78, CEP83, CFAP161, CFAP44, CFAP92, CGGBP1, CHCHD3, CHD1, CHD3, CHD4, CHD6, CHD9, CHIC2, CHL1, CHMP4B, CHORDC1, CHST11, CHSY3, CIBAR1, CKB, CLASP2, CLCN7, CLDND1, CLHC1, CLIP4, CLK1, CLK4, CMYA5, CNBP, CNIH3, CNKSR2, CNN2, CNOT1, CNPY2, CNST, CNTLN, CNTN1, CNTN4, CNTN5, CNTNAP1, CNTNAP3B, CNTNAP5, COBL, COG2, COG6, COL11A1, COL13A1, COL19A1, COL1A1, COL23A1, COL24A1, COL26A1, COL27A1, COL2A1, COL3A1, COL4A1, COL4A2, COL4A5, COL5A1, COL5A2, COL5A3, COL6A1, COL6A2, COL6A3, COLEC12, COLGALT2, COMMD3, COPA, COPS8, CPE, CPEB1, CPNE8, CRBN, CREBRF, CRIM1, CRISPLD1, CRLF3, CRMP1, CROCC, CRTC1, CRY1, CRYBG3, CSMD1, CSMD3, CSRNP3, CSTF3, CTBP2, CTHRC1, CTIF, CTNNA2, CTNNA3, CTNND2, CUL4A, CUX2, CWC15, CWC25, CWC27, CYP7B1, CYTH1, DACH1, DAG1, DAP, DAPK1, DARS2, DCC, DCHS2, DCLK1, DCLRE1C, DDAH1, DDIT3, DDIT4, DDX10, DDX18, DDX3X, DDX3Y, DDX5, DECR1, DEGS1, DENND2A, DENND2B, DENND2C, DENND4A, DENND5A, DERL1, DGKH, DGKI, DGLUCY, DHRS13, DHRS7B, DHTKD1, DHX15, DHX35, DIXDC1, DLC1, DLG5, DLGAP1, DLGAP4, DLST, DMGDH, DNAAF4, DNAI3, DNAJA1, DNAJA2, DNAJC11, DNAJC15, DNAJC9, DNER, DNMT3A, DNPEP, DOCK1, DOCK3, DOCK4, DPH5, DPP10, DPYSL5, DRC8, DSEL, DTD1, DTNA, DUS1L, EBF2, ECE1, ECT2, EDIL3, EDNRA, EFCAB13, EGLN1, EGLN3, EIF3B, EIF5, ELF2, ELMOD2, ELP2, ELP4, ELP6, EMP1, EMP3, ENO1, ENO2, ENO4, ENOX1, ENY2, EPHA3, EPHA6, EPHA7, EPM2A, EPS8, ERBB4, ERC2, ERG, ERO1A, ERRFI1, ESYT2, ETS1, EVC, EVI2B, EXD3, EXOC1, EXOC6B, EZH2, FAM110B, FAM117B, FAM13C, FAM162A, FAM171A1, FAM219A, FAM227A, FAN1, FANCL, FARP1, FARS2, FASTKD2, FAXDC2, FBXL17, FBXL18, FBXL3, FBXO10, FBXO22, FBXO3, FBXO42, FCHO2, FEM1C, FEZ2, FGF14, FGFR1OP2, FGFR2, FHIP1A, FHIP1B, FHOD3, FKBP1A, FKBP5, FKTN, FLCN, FMN2, FN1, FNBP4, FNIP1, FOXP1, FRMD4A, FRMD5, FRMD6, FSTL1, FTH1, FTL, FZD3, FZD6, GABRE, GAS7, GBE1, GDF15, GEM, GFRA1, GID8, GIPC1, GIT2, GK5, GLI2, GLS, GLT8D2, GNA13, GNAI1, GNAO1, GOLGA8B, GPATCH2, GPBP1, GPC5, GPI, GPM6A, GPNMB, GPR137B, GPR173, GREB1L, GRIA1, GRIA2, GRIA3, GRIA4, GRID2, GRIN2A, GRIN2B, GRIP1, GRM7, GTF2H1, GTF2I, GTF2IRD1, GUK1, GULP1, GYS1, H1-0, H2AC6, H2BC5, H4C8, HACD3, HAPSTR1, HAS2, HAUS1, HBP1, HDAC4, HDDC2, HECW1, HERC3, HEXB, HEXD, HGSNAT, HIF1A, HILPDA, HIVEP2, HK1, HK2, HLA-B, HLCS, HMCN1, HMGA2, HMGB1, HNRNPH3, HOMER2, HRH1, HS6ST3, HSD17B12, HSPA9, HSPBAP1, HSPD1, HSPE1, HSPG2, HSPH1, HTR2B, IARS2, IER3, IER5L, IFNGR1, IFNGR2, IFRD1, IGF1, IGF1R, IGF2BP2, IGFBP2, IKZF5, IL1RAPL2, IL34, IL3RA, IMMP1L, INO80D, INPP1, INSIG1, INSIG2, INTS12, INTS2, INTS6L, INVS, IQCH, IQCK, IQGAP1, IRS2, IST1, ITGA4, ITGA5, ITGA6, ITGA7, ITGA9, ITGAV, ITGB5, ITGB8, ITPR1, ITSN1, JADE1, JAK1, JAKMIP2, JPT1, JUNB, KANSL1L, KATNAL2, KCND2, KCND3, KCNE4, KCNH7, KCNH8, KCNMA1, KCNN2, KCNT2, KCTD1, KCTD8, KCTD9, KDM2A, KDM3A, KDM4B, KDM4C, KDM5B, KDM5C, KDM7A, KDSR, KHDRBS2, KHDRBS3, KIAA0586, KIAA0825, KIAA1191, KIAA1217, KIAA1958, KIF13A, KIF13B, KIF21A, KIF5C, KLF10, KLF13, KLF6, KLHDC10, KLHL41, KLHL8, KNOP1, KNTC1, KPNA3, KRABD2, KREMEN1, KRT10, LAMA4, LAMC1, LAMP1, LAMP2, LAMTOR3, LAMTOR5, LANCL1, LARP1B, LARS2, LCLAT1, LDB2, LDB3, LDHA, LGALS3, LHFPL2, LHFPL6, LIFR, LIN28B, LIN9, LINGO2, LIPA, LITAF, LMBRD1, LNPEP, LOC124900286, LONP1, LONRF1, LOXL2, LOXL3, LRAT, LRIG3, LRP6, LRRC1, LRRC39, LRRC4C, LRRC7, LRRTM4, LRTM1, LSM7, LSS, LTN1, LUZP2, LVRN, LYPD6B, LYPLA1, LYRM4, LYST, MACF1, MACROH2A1, MAFB, MAFF, MAFG, MAGOHB, MAML2, MAML3, MAN1A2, MAP1LC3B, MAP1LC3C, MAP2, MAP2K1, MAP3K19, MAPK14, MAPKBP1, MAPT, MARCHF1, MBD5, MBP, MCC, MCM9, MCOLN3, MCPH1, MCU, MDGA2, MDK, ME1, MECOM, MED10, MED27, MED6, METAP1, METAP1D, METTL17, METTL25, MGAT5, MGMT, MGP, MIMS1, MINDY4, MKLN1, MKX, MLEC, MLF1, MME, MMP14, MMP24OS, MMUT, MN1, MNAT1, MOGS, MORF4L2, MPHOSPH9, MPZL1, MRPL19, MRPL33, MRPL39, MRPS28, MRPS6, MRPS9, MRTFA, MRTFB, MSANTD3, MSH2, MSH3, MSH5, MSI2, MSN, MSRB3, MTARC2, MTCL1, MTCL2, MTF2, MTMR4, MTMR7, MTUS2, MUS81, MUSK, MXI1, MYBPC1, MYCBP2, MYH3, MYH8, MYL1, MYL4, MYL6, MYLIP, MYO16, MYO19, MYO1D, MYO1E, MYO5A, MYOF, MYOM1, MYPN, MYT1L, N4BP2, NAF1, NAIP, NAMPT, NAPA, NAPEPLD, NAV1, NBDY, NCAPD3, NCOA1, NCOA2, NCOA7, NDFIP1, NDRG1, NDST4, NDUFA11, NDUFB9, NEBL, NECAB1, NECAP1, NEDD4, NEU1, NEXMIF, NFASC, NFATC1, NFATC4, NFE2L2, NFIL3, NFIX, NFKBIZ, NHS, NHSL2, NINL, NIPAL2, NKAIN2, NKAP, NLGN4X, NLGN4Y, NME9, NOAZFP, NOCT, NPAS2, NPAS3, NPEPPS, NPR3, NR1D2, NRG3, NRP1, NRP2, NRXN1, NRXN3, NSF, NTM, NUAK1, NUBPL, NUDT5, NUF2, NUP58, NUSAP1, OAT, OBSCN, ODF2L, OGFR, OGN, OGT, OIP5, OLFM2, OLFML2B, OPTN, OSBPL10, OSER1, OXCT1, OXR1, OXSR1, P2RY14, P3H2, P4HA1, P4HA2, P4HA3, P4HB, PABPN1, PAG1, PAK3, PAK5, PAM, PAPOLA, PARM1, PARP1, PARP6, PATL1, PCBP3, PCDH11X, PCDH15, PCDH7, PCDH9, PCDHB2, PCED1A, PCGF5, PCID2, PCLO, PCNP, PCOLCE, PCSK7, PDCD6IP, PDE3B, PDE4DIP, PDE7A, PDGFC, PDGFRB, PDK1, PDK3, PDP1, PDPK1, PDSS2, PDXK, PER1, PER2, PFKFB3, PFKFB4, PFKP, PGAM1, PGK1, PGM2L1, PHC1, PHF1, PHF10, PHF6, PHKA1, PHLDB1, PHLPP1, PHTF1, PHYHIPL, PI4K2A, PIAS2, PICALM, PIGB, PIGC, PIGL, PIGU, PIH1D1, PIM3, PIP5K1C, PITPNC1, PITX2, PIWIL4, PKNOX2, PLA2G4A, PLAC1, PLAT, PLCB4, PLCL1, PLCXD1, PLEKHA1, PLEKHA5, PLEKHA8, PLEKHG1, PLEKHG2, PLEKHG4B, PLEKHH2, PLEKHM3, PLIN2, PLOD1, PLOD2, PLOD3, PLPP1, PLPP3, PLXDC2, PLXNA3, PLXNA4, PNN, PNPLA8, PNRC1, PNRC2, POLH, POLR2A, POLR2B, POLR2J3, POM121C, POSTN, PPFIA2, PPIL4, PPIP5K2, PPME1, PPP1CB, PPP1R13L, PPP1R15A, PPP2CB, PPP2R2A, PPP2R2B, PPP2R3B, PPP3CA, PPP3CC, PPP6R3, PPTC7, PRAG1, PRELID2, PRH1, PRICKLE2, PRKACB, PRKCB, PRKCE, PRKCQ, PRLR, PROCR, PROS1, PRPF3, PRPF38B, PRPF39, PRPF40B, PRPF8, PRR12, PRR16, PRR5L, PRSS23, PRTG, PSMD14, PTCH1, PTCH2, PTCHD1, PTEN, PTGES3, PTGIS, PTGS2, PTN, PTOV1, PTP4A2, PTPN11, PTPN21, PTPRF, PTPRJ, PTPRN2, PTPRO, PTPRT, PTPRZ1, PTTG1IP, PUDP, PUS7, PUS7L, PWWP3A, PWWP3B, PXDN, PYGL, RAB11A, RAB1A, RAB21, RAB28, RAB3C, RAB7A, RAB8B, RABGAP1L, RAI1, RALA, RAP1B, RAPGEF4, RAPH1, RASA2, RASEF, RASGRP1, RBKS, RBL1, RBM20, RBM22, RBM39, RBM41, RBMS3, RBPJ, REL, RELA, RELB, RFTN1, RFX4, RGMB, RGPD5, RGS6, RGS7, RHOJ, RIMS2, RING1, RIOK3, RLF, RNASEH2B, RND3, RNF130, RNF145, RNF149, RNF24, RNF44, RNMT, RO60, ROBO1, ROBO2, RPN2, RPRD2, RPS27L, RPS6KA3, RPS6KA6, RPS6KB1, RRAGC, RREB1, RSBN1, RSL1D1, RSPO3, RSRC2, RUFY2, RUNX1, S100A10, S100PBP, SACS, SAE1, SAFB2, SAMD4A, SAP30, SARAF, SARS1, SAT1, SAT2, SBNO1, SCAPER, SCARB1, SCGB2B2, SCN3A, SDCBP, SDCBP2, SDCCAG8, SDHA, SDK1, SDK2, SEC61G, SECISBP2, SELENOT, SEMA3C, SEPTIN6, SERINC1, SERINC5, SERPINE1, SERPINI1, SESN3, SETD7, SF3B2, SFMBT2, SGCZ, SGIP1, SGSM2, SH2B1, SH3BGRL, SH3KBP1, SH3PXD2B, SH3RF3, SHC2, SHC3, SHROOM3, SHTN1, SIK2, SIMC1, SIPA1L1, SIPA1L2, SKIL, SLC16A1, SLC19A2, SLC20A2, SLC24A3, SLC25A12, SLC25A29, SLC25A32, SLC2A1, SLC2A3, SLC35F1, SLC35F4, SLC38A2, SLC38A6, SLC38A9, SLC39A11, SLC39A6, SLC3A2, SLC41A2, SLC44A5, SLC49A4, SLC5A3, SLC60A2, SLCO3A1, SLCO5A1, SLF1, SLIT1, SLK, SLMAP, SMARCA4, SMARCA5, SMARCB1, SMIM3, SMOC2, SMS, SMYD2, SNAP91, SNCA, SNCAIP, SNRNP70, SNRPA1, SNRPN, SNTG1, SNX24, SNX25, SNX9, SOCS5, SORBS1, SORBS2, SORBS3, SORCS3, SORT1, SOX11, SOX5, SP100, SP140L, SPAG16, SPART, SPATA13, SPATS2, SPDYE2, SPECC1L, SPOCK1, SPOPL, SPPL2B, SPSB1, SPTY2D1, SQSTM1, SREBF1, SREBF2, SRGAP1, SRL, SRP54, SRPK2, SRRM1, SRRM4, SRSF11, SRSF7, SSB, SSBP2, SSR4, ST13, ST3GAL2, ST3GAL3, ST6GAL2, ST7L, STARD13, STAT5B, STAT6, STAU2, STC2, STIM1, STIP1, STK17A, STK40, STMN2, STX2, STX3, STX4, STX8, STXBP4, STXBP5, SUCLA2, SUFU, SUGCT, SUGP2, SULF2, SUN1, SUPT3H, SUSD1, SVEP1, SVIL, SWAP70, SYN3, SYNPO2, SYT14, TAC1, TACC2, TAF4, TAF9B, TAFA2, TAGLN2, TAPBP, TBC1D15, TBC1D23, TBL1XR1, TBX15, TBX3, TCERG1L, TCF25, TCF7, TCF7L1, TCHP, TEAD1, TEC, TECPR1, TENM2, TENM3, TENT4A, TENT5A, TEX2, TEX9, TFB1M, TFRC, TGFB3, TGFBI, TGFBR1, THADA, THSD4, THSD7A, TIAM1, TIMP1, TIMP3, TIPARP, TIPIN, TLN2, TMCC3, TMEFF2, TMEM114, TMEM116, TMEM120B, TMEM132A, TMEM132B, TMEM132D, TMEM164, TMEM182, TMEM232, TMEM263, TMEM267, TMEM45A, TMEM50B, TMF1, TMX1, TNC, TNFAIP3, TNFAIP6, TNFRSF10B, TNFRSF10D, TNFRSF12A, TNFRSF19, TNIP1, TNNI1, TNNT2, TNNT3, TNPO1, TNRC6B, TOX3, TOX4, TP53, TP53I3, TPD52, TPK1, TPM1, TPM4, TPR, TRA2A, TRDN, TRIM37, TRIM9, TRMT10C, TRMT11, TRNAU1AP, TRPM3, TRPM7, TRPS1, TSBP1, TSEN15, TSEN2, TSHZ2, TSPAN4, TSPAN7, TSPYL2, TTBK2, TTC28, TTC7A, TTN, TUBA1B, TUBB2B, TUBB6, TUBE1, TUBGCP4, TWIST1, U2SURP, UACA, UAP1, UAP1L1, UBAC2, UBASH3B, UBB, UBC, UBE2A, UBE2B, UBE2E2, UBE2Z, UBE4A, UCHL1, UFM1, UGCG, UGGT1, UHMK1, ULK2, ULK4, UNC5B, UNC5C, UNC79, UQCC2, USHBP1, USP11, USP28, USP36, USP37, USP54, USP7, USPL1, UST, UTP23, UTY, VAPA, VASH2, VCAN, VEGFA, VGLL3, VPS13B, VPS35, VPS45, VPS9D1, VRK1, VSTM4, WARS1, WASF1, WASHC4, WBP2, WDR19, WDR45B, WDR49, WDR86, WLS, WNK2, WSB1, XKR4, XPNPEP1, XRCC4, XYLT1, YBX3, YEATS2, YPEL5, YTHDC1, YTHDC2, ZBTB20, ZC3H15, ZC4H2, ZCCHC4, ZCCHC8, ZDHHC21, ZFAND2B, ZFAND5, ZFHX3, ZFP14, ZFYVE1, ZHX2, ZMAT4, ZMYM5, ZNF106, ZNF160, ZNF197, ZNF24, ZNF253, ZNF254, ZNF277, ZNF280C, ZNF316, ZNF395, ZNF43, ZNF469, ZNF544, ZNF551, ZNF552, ZNF569, ZNF586, ZNF587, ZNF587B, ZNF608, ZNF625, ZNF654, ZNF682, ZNF706, ZNF714, ZNF738, ZNF75A, ZNF780B, ZNF785, ZNF804A, ZNF814, ZNF830, ZNF93, ZNFX1, ZNRF2, ZSWIM4, ZSWIM5

Column: JCSM-13-3106-s001.xlsx-Sheet1-name_14
Caption: and DLK1 and inhibitors of cell cycle (CDKN1C) implicating a satellite‐like cell population (Table **S2**)  Table S2. Enrichment of snSeq clusters  Click here for additional data file
Genes (1474): AARS1, AASS, ABCA1, ABCA10, ABCA5, ABCA9, ABCC1, ABCC5, ABCC9, ABCD3, ABCE1, ABI2, ABI3BP, ABLIM1, ABLIM3, ACTC1, ACTN1, ACTN2, ACTN4, ACTR3B, ACVR1, ACVR2A, ACYP2, ADAM17, ADAMTS12, ADAMTS17, ADAMTS20, ADAMTS6, ADAMTS9, ADAMTSL3, ADCY8, ADCY9, ADD3, ADGRA2, ADGRB3, ADGRV1, ADM, ADNP, ADNP2, AFAP1L2, AFF1, AFF2, AFF4, AGL, AHCYL2, AHDC1, AHNAK, AHNAK2, AK2, AK4, AK9, AKAP19, AKAP6, AKAP8L, AKT3, ALDH7A1, ALDOA, ALG8, ALK, AMPH, ANAPC7, ANK3, ANKRA2, ANKRD10, ANKRD12, ANKRD36, ANKRD36B, ANKRD37, ANKRD6, ANKS1A, ANKS6, ANO1, ANO5, ANO6, ANXA1, ANXA5, AP1B1, APAF1, APIP, APOE, ARAP3, ARFGEF3, ARHGAP10, ARHGAP19, ARHGAP26, ARHGAP35, ARHGEF1, ARHGEF18, ARHGEF2, ARID1A, ARL8B, ARLN, ARMCX4, ARNT2, ARPC2, ARPP21, ARSJ, ASAP3, ASB5, ASPSCR1, ASTN1, ATAD2, ATAD5, ATG2B, ATOSA, ATP10A, ATP11B, ATP13A3, ATP1B1, ATP2A2, ATP6V0A1, ATP6V1A, ATP6V1B2, ATP6V1C1, ATP6V1G1, ATP8A2, ATP8B2, ATXN3, ATXN7L1, AZIN2, B2M, B4GALNT4, BACH2, BAZ1A, BAZ2A, BBX, BCAR3, BCL2, BCL9, BDH2, BEX3, BHLHE40, BICD1, BIN1, BLOC1S2, BMP2, BNIP3, BNIP3L, BOC, BOD1L1, BORCS7, BPTF, BRCA1, BRINP1, BSG, BTAF1, BTBD19, BTG3, BZW1, BZW2, C11orf96, C14orf39, C1QTNF7, C1orf159, C3orf70, C5orf15, C9orf153, CA10, CA9, CACNA1B, CACNA1C, CACNA1S, CACNA2D3, CADM1, CALCOCO2, CALD1, CAMKK1, CAMTA1, CAND1, CAPN2, CAPRIN1, CAPZA1, CARD8, CARF, CASD1, CASQ2, CAST, CAV1, CAVIN1, CAVIN4, CBLL1, CCBE1, CCDC107, CCDC141, CCDC146, CCDC149, CCDC18, CCDC28A, CCDC47, CCDC59, CCDC83, CCDC92, CCDC93, CCN2, CCNB1IP1, CCNK, CCNL1, CCSER1, CCT4, CCT8, CD276, CD9, CD99L2, CDC37, CDC42BPA, CDC42SE2, CDH11, CDH13, CDH2, CDHR3, CDIN1, CDK19, CDK8, CDKL5, CDKN1C, CDS2, CEBPB, CEBPZ, CECR2, CELF2, CELF4, CENPF, CEP112, CEP250, CEP70, CEP78, CEP83, CFAP161, CFAP44, CFAP92, CGGBP1, CHCHD3, CHD1, CHD3, CHD4, CHD6, CHD9, CHIC2, CHL1, CHMP4B, CHORDC1, CHST11, CHSY3, CIBAR1, CKB, CLASP2, CLCN7, CLDND1, CLHC1, CLIP4, CLK1, CLK4, CMYA5, CNBP, CNIH3, CNKSR2, CNN2, CNOT1, CNPY2, CNST, CNTLN, CNTN1, CNTN4, CNTN5, CNTNAP1, CNTNAP3B, CNTNAP5, COBL, COG2, COG6, COL11A1, COL13A1, COL19A1, COL1A1, COL23A1, COL24A1, COL26A1, COL27A1, COL2A1, COL3A1, COL4A1, COL4A2, COL4A5, COL5A1, COL5A2, COL5A3, COL6A1, COL6A2, COL6A3, COLEC12, COLGALT2, COMMD3, COPA, COPS8, CPE, CPEB1, CPNE8, CRBN, CREBRF, CRIM1, CRISPLD1, CRLF3, CRMP1, CROCC, CRTC1, CRY1, CRYBG3, CSMD1, CSMD3, CSRNP3, CSTF3, CTBP2, CTHRC1, CTIF, CTNNA2, CTNNA3, CTNND2, CUL4A, CUX2, CWC15, CWC25, CWC27, CYP7B1, CYTH1, DACH1, DAG1, DAP, DAPK1, DARS2, DCC, DCHS2, DCLK1, DCLRE1C, DDAH1, DDIT3, DDIT4, DDX10, DDX18, DDX3X, DDX3Y, DDX5, DECR1, DEGS1, DENND2A, DENND2B, DENND2C, DENND4A, DENND5A, DERL1, DGKH, DGKI, DGLUCY, DHRS13, DHRS7B, DHTKD1, DHX15, DHX35, DIXDC1, DLC1, DLG5, DLGAP1, DLGAP4, DLST, DMGDH, DNAAF4, DNAI3, DNAJA1, DNAJA2, DNAJC11, DNAJC15, DNAJC9, DNER, DNMT3A, DNPEP, DOCK1, DOCK3, DOCK4, DPH5, DPP10, DPYSL5, DRC8, DSEL, DTD1, DTNA, DUS1L, EBF2, ECE1, ECT2, EDIL3, EDNRA, EFCAB13, EGLN1, EGLN3, EIF3B, EIF5, ELF2, ELMOD2, ELP2, ELP4, ELP6, EMP1, EMP3, ENO1, ENO2, ENO4, ENOX1, ENY2, EPHA3, EPHA6, EPHA7, EPM2A, EPS8, ERBB4, ERC2, ERG, ERO1A, ERRFI1, ESYT2, ETS1, EVC, EVI2B, EXD3, EXOC1, EXOC6B, EZH2, FAM110B, FAM117B, FAM13C, FAM162A, FAM171A1, FAM219A, FAM227A, FAN1, FANCL, FARP1, FARS2, FASTKD2, FAXDC2, FBXL17, FBXL18, FBXL3, FBXO10, FBXO22, FBXO3, FBXO42, FCHO2, FEM1C, FEZ2, FGF14, FGFR1OP2, FGFR2, FHIP1A, FHIP1B, FHOD3, FKBP1A, FKBP5, FKTN, FLCN, FMN2, FN1, FNBP4, FNIP1, FOXP1, FRMD4A, FRMD5, FRMD6, FSTL1, FTH1, FTL, FZD3, FZD6, GABRE, GAS7, GBE1, GDF15, GEM, GFRA1, GID8, GIPC1, GIT2, GK5, GLI2, GLS, GLT8D2, GNA13, GNAI1, GNAO1, GOLGA8B, GPATCH2, GPBP1, GPC5, GPI, GPM6A, GPNMB, GPR137B, GPR173, GREB1L, GRIA1, GRIA2, GRIA3, GRIA4, GRID2, GRIN2A, GRIN2B, GRIP1, GRM7, GTF2H1, GTF2I, GTF2IRD1, GUK1, GULP1, GYS1, H1-0, H2AC6, H2BC5, H4C8, HACD3, HAPSTR1, HAS2, HAUS1, HBP1, HDAC4, HDDC2, HECW1, HERC3, HEXB, HEXD, HGSNAT, HIF1A, HILPDA, HIVEP2, HK1, HK2, HLA-B, HLCS, HMCN1, HMGA2, HMGB1, HNRNPH3, HOMER2, HRH1, HS6ST3, HSD17B12, HSPA9, HSPBAP1, HSPD1, HSPE1, HSPG2, HSPH1, HTR2B, IARS2, IER3, IER5L, IFNGR1, IFNGR2, IFRD1, IGF1, IGF1R, IGF2BP2, IGFBP2, IKZF5, IL1RAPL2, IL34, IL3RA, IMMP1L, INO80D, INPP1, INSIG1, INSIG2, INTS12, INTS2, INTS6L, INVS, IQCH, IQCK, IQGAP1, IRS2, IST1, ITGA4, ITGA5, ITGA6, ITGA7, ITGA9, ITGAV, ITGB5, ITGB8, ITPR1, ITSN1, JADE1, JAK1, JAKMIP2, JPT1, JUNB, KANSL1L, KATNAL2, KCND2, KCND3, KCNE4, KCNH7, KCNH8, KCNMA1, KCNN2, KCNT2, KCTD1, KCTD8, KCTD9, KDM2A, KDM3A, KDM4B, KDM4C, KDM5B, KDM5C, KDM7A, KDSR, KHDRBS2, KHDRBS3, KIAA0586, KIAA0825, KIAA1191, KIAA1217, KIAA1958, KIF13A, KIF13B, KIF21A, KIF5C, KLF10, KLF13, KLF6, KLHDC10, KLHL41, KLHL8, KNOP1, KNTC1, KPNA3, KRABD2, KREMEN1, KRT10, LAMA4, LAMC1, LAMP1, LAMP2, LAMTOR3, LAMTOR5, LANCL1, LARP1B, LARS2, LCLAT1, LDB2, LDB3, LDHA, LGALS3, LHFPL2, LHFPL6, LIFR, LIN28B, LIN9, LINGO2, LIPA, LITAF, LMBRD1, LNPEP, LONP1, LONRF1, LOXL2, LOXL3, LRAT, LRIG3, LRP6, LRRC1, LRRC39, LRRC4C, LRRC7, LRRTM4, LRTM1, LSM7, LSS, LTN1, LUZP2, LVRN, LYPD6B, LYPLA1, LYRM4, LYST, MACF1, MACROH2A1, MAFB, MAFF, MAFG, MAGOHB, MAML2, MAML3, MAN1A2, MAP1LC3B, MAP1LC3C, MAP2, MAP2K1, MAP3K19, MAPK14, MAPKBP1, MAPT, MARCHF1, MBD5, MBP, MCC, MCM9, MCOLN3, MCPH1, MCU, MDGA2, MDK, ME1, MECOM, MED10, MED27, MED6, METAP1, METAP1D, METTL17, METTL25, MGAT5, MGMT, MGP, MIMS1, MINDY4, MKLN1, MKX, MLEC, MLF1, MME, MMP14, MMP24OS, MMUT, MN1, MNAT1, MOGS, MORF4L2, MPHOSPH9, MPZL1, MRPL19, MRPL33, MRPL39, MRPS28, MRPS6, MRPS9, MRTFA, MRTFB, MSANTD3, MSH2, MSH3, MSH5, MSI2, MSN, MSRB3, MTARC2, MTCL1, MTCL2, MTF2, MTMR4, MTMR7, MTUS2, MUS81, MUSK, MXI1, MYBPC1, MYCBP2, MYH3, MYH8, MYL1, MYL4, MYL6, MYLIP, MYO16, MYO19, MYO1D, MYO1E, MYO5A, MYOF, MYOM1, MYPN, MYT1L, N4BP2, NAF1, NAIP, NAMPT, NAPA, NAPEPLD, NAV1, NBDY, NCAPD3, NCOA1, NCOA2, NCOA7, NDFIP1, NDRG1, NDST4, NDUFA11, NDUFB9, NEBL, NECAB1, NECAP1, NEDD4, NEU1, NEXMIF, NFASC, NFATC1, NFATC4, NFE2L2, NFIL3, NFIX, NFKBIZ, NHS, NHSL2, NINL, NIPAL2, NKAIN2, NKAP, NLGN4X, NLGN4Y, NME9, NOAZFP, NOCT, NPAS2, NPAS3, NPEPPS, NPR3, NR1D2, NRG3, NRP1, NRP2, NRXN1, NRXN3, NSF, NTM, NUAK1, NUBPL, NUDT5, NUF2, NUP58, NUSAP1, OAT, OBSCN, ODF2L, OGFR, OGN, OGT, OIP5, OLFM2, OLFML2B, OPTN, OSBPL10, OSER1, OXCT1, OXR1, OXSR1, P2RY14, P3H2, P4HA1, P4HA2, P4HA3, P4HB, PABPN1, PAG1, PAK3, PAK5, PAM, PAPOLA, PARM1, PARP1, PARP6, PATL1, PCBP3, PCDH11X, PCDH15, PCDH7, PCDH9, PCDHB2, PCED1A, PCGF5, PCID2, PCLO, PCNP, PCOLCE, PCSK7, PDCD6IP, PDE3B, PDE4DIP, PDE7A, PDGFC, PDGFRB, PDK1, PDK3, PDP1, PDPK1, PDSS2, PDXK, PER1, PER2, PFKFB3, PFKFB4, PFKP, PGAM1, PGK1, PGM2L1, PHC1, PHF1, PHF10, PHF6, PHKA1, PHLDB1, PHLPP1, PHTF1, PHYHIPL, PI4K2A, PIAS2, PICALM, PIGB, PIGC, PIGL, PIGU, PIH1D1, PIM3, PIP5K1C, PITPNC1, PITX2, PIWIL4, PKNOX2, PLA2G4A, PLAC1, PLAT, PLCB4, PLCL1, PLCXD1, PLEKHA1, PLEKHA5, PLEKHA8, PLEKHG1, PLEKHG2, PLEKHG4B, PLEKHH2, PLEKHM3, PLIN2, PLOD1, PLOD2, PLOD3, PLPP1, PLPP3, PLXDC2, PLXNA3, PLXNA4, PNN, PNPLA8, PNRC1, PNRC2, POLH, POLR2A, POLR2B, POLR2J3, POM121C, POSTN, PPFIA2, PPIL4, PPIP5K2, PPME1, PPP1CB, PPP1R13L, PPP1R15A, PPP2CB, PPP2R2A, PPP2R2B, PPP2R3B, PPP3CA, PPP3CC, PPP6R3, PPTC7, PRAG1, PRELID2, PRH1, PRICKLE2, PRKACB, PRKCB, PRKCE, PRKCQ, PRLR, PROCR, PROS1, PRPF3, PRPF38B, PRPF39, PRPF40B, PRPF8, PRR12, PRR16, PRR5L, PRSS23, PRTG, PSMD14, PTCH1, PTCH2, PTCHD1, PTEN, PTGES3, PTGIS, PTGS2, PTN, PTOV1, PTP4A2, PTPN11, PTPN21, PTPRF, PTPRJ, PTPRN2, PTPRO, PTPRT, PTPRZ1, PTTG1IP, PUDP, PUS7, PUS7L, PWWP3A, PWWP3B, PXDN, PYGL, RAB11A, RAB1A, RAB21, RAB28, RAB3C, RAB7A, RAB8B, RABGAP1L, RAI1, RALA, RAP1B, RAPGEF4, RAPH1, RASA2, RASEF, RASGRP1, RBKS, RBL1, RBM20, RBM22, RBM39, RBM41, RBMS3, RBPJ, REL, RELA, RELB, RFTN1, RFX4, RGMB, RGPD5, RGS6, RGS7, RHOJ, RIMS2, RING1, RIOK3, RLF, RNASEH2B, RND3, RNF130, RNF145, RNF149, RNF24, RNF44, RNMT, RO60, ROBO1, ROBO2, RPN2, RPRD2, RPS27L, RPS6KA3, RPS6KA6, RPS6KB1, RRAGC, RREB1, RSBN1, RSL1D1, RSPO3, RSRC2, RUFY2, RUNX1, S100A10, S100PBP, SACS, SAE1, SAFB2, SAMD4A, SAP30, SARAF, SAT1, SAT2, SBNO1, SCAPER, SCARB1, SCGB2B2, SCN3A, SDCBP, SDCBP2, SDCCAG8, SDHA, SDK1, SDK2, SEC61G, SECISBP2, SELENOT, SEMA3C, SEPTIN6, SERINC1, SERINC5, SERPINE1, SERPINI1, SESN3, SETD7, SF3B2, SFMBT2, SGCZ, SGIP1, SGSM2, SH2B1, SH3BGRL, SH3KBP1, SH3PXD2B, SH3RF3, SHC2, SHC3, SHROOM3, SHTN1, SIK2, SIMC1, SIPA1L1, SIPA1L2, SKIL, SLC16A1, SLC19A2, SLC20A2, SLC24A3, SLC25A12, SLC25A29, SLC25A32, SLC2A1, SLC2A3, SLC35F1, SLC35F4, SLC38A2, SLC38A6, SLC38A9, SLC39A11, SLC39A6, SLC3A2, SLC41A2, SLC44A5, SLC49A4, SLC5A3, SLC60A2, SLCO3A1, SLCO5A1, SLF1, SLIT1, SLK, SLMAP, SMARCA4, SMARCA5, SMARCB1, SMIM3, SMOC2, SMS, SMYD2, SNAP91, SNCA, SNCAIP, SNRNP70, SNRPA1, SNRPN, SNTG1, SNX24, SNX25, SNX9, SOCS5, SORBS1, SORBS2, SORBS3, SORCS3, SORT1, SOX11, SOX5, SP100, SP140L, SPAG16, SPART, SPATA13, SPATS2, SPDYE2, SPECC1L, SPOCK1, SPOPL, SPPL2B, SPSB1, SPTY2D1, SQSTM1, SREBF1, SREBF2, SRGAP1, SRL, SRP54, SRPK2, SRRM1, SRRM4, SRSF11, SRSF7, SSB, SSBP2, SSR4, ST13, ST3GAL2, ST3GAL3, ST6GAL2, ST7L, STARD13, STAT5B, STAT6, STAU2, STC2, STIM1, STIP1, STK17A, STK40, STMN2, STX2, STX3, STX4, STX8, STXBP4, STXBP5, SUCLA2, SUFU, SUGCT, SUGP2, SULF2, SUN1, SUPT3H, SUSD1, SVEP1, SVIL, SWAP70, SYN3, SYNPO2, SYT14, TAC1, TACC2, TAF4, TAF9B, TAFA2, TAGLN2, TAPBP, TBC1D15, TBC1D23, TBL1XR1, TBX15, TBX3, TCERG1L, TCF25, TCF7, TCF7L1, TCHP, TEAD1, TEC, TECPR1, TENM2, TENM3, TENT4A, TENT5A, TEX2, TEX9, TFB1M, TFRC, TGFB3, TGFBI, TGFBR1, THADA, THSD4, THSD7A, TIAM1, TIMP1, TIMP3, TIPARP, TIPIN, TLN2, TMCC3, TMEFF2, TMEM114, TMEM116, TMEM120B, TMEM132A, TMEM132B, TMEM132D, TMEM164, TMEM182, TMEM232, TMEM263, TMEM267, TMEM45A, TMEM50B, TMF1, TMX1, TNC, TNFAIP3, TNFAIP6, TNFRSF10B, TNFRSF10D, TNFRSF12A, TNFRSF19, TNIP1, TNNI1, TNNT2, TNNT3, TNPO1, TNRC6B, TOX3, TOX4, TP53, TP53I3, TPD52, TPK1, TPM1, TPM4, TPR, TRA2A, TRDN, TRIM37, TRIM9, TRMT10C, TRMT11, TRNAU1AP, TRPM3, TRPM7, TRPS1, TSBP1, TSEN15, TSEN2, TSHZ2, TSPAN4, TSPAN7, TSPYL2, TTBK2, TTC28, TTC7A, TTN, TUBA1B, TUBB2B, TUBB6, TUBE1, TUBGCP4, TWIST1, U2SURP, UACA, UAP1, UAP1L1, UBAC2, UBASH3B, UBB, UBC, UBE2A, UBE2B, UBE2E2, UBE2Z, UBE4A, UCHL1, UFM1, UGCG, UGGT1, UHMK1, ULK2, ULK4, UNC5B, UNC5C, UNC79, UQCC2, USHBP1, USP11, USP28, USP36, USP37, USP54, USP7, USPL1, UST, UTP23, UTY, VAPA, VASH2, VCAN, VEGFA, VGLL3, VPS13B, VPS35, VPS45, VPS9D1, VRK1, VSTM4, WARS1, WASF1, WASHC4, WBP2, WDR19, WDR45B, WDR49, WDR86, WLS, WNK2, WSB1, XKR4, XPNPEP1, XRCC4, XYLT1, YBX3, YEATS2, YPEL5, YTHDC1, YTHDC2, ZBTB20, ZC3H15, ZC4H2, ZCCHC4, ZCCHC8, ZDHHC21, ZFAND2B, ZFAND5, ZFHX3, ZFP14, ZFYVE1, ZHX2, ZMAT4, ZMYM5, ZNF106, ZNF160, ZNF197, ZNF24, ZNF253, ZNF254, ZNF277, ZNF280C, ZNF316, ZNF395, ZNF43, ZNF469, ZNF544, ZNF551, ZNF552, ZNF569, ZNF586, ZNF587, ZNF587B, ZNF608, ZNF625, ZNF654, ZNF682, ZNF706, ZNF714, ZNF738, ZNF75A, ZNF780B, ZNF785, ZNF804A, ZNF814, ZNF830, ZNF93, ZNFX1, ZNRF2, ZSWIM4, ZSWIM5
